Gene lists read by software from the paper's tables and supplementary files (Rummagene). Names were converted to human gene symbols, whatever the organism studied; row order is not kept.

Genes (16): AMOT, DGKK, DIAPH2, EDNRA, F9, FMR1, G6PD, GLRA2, KDM5C, KLHL13, MSN, NRK, SHOX, SRY, STAG1, XPO4
Column: v1.xml-Table_1-Gene; v1.xml-Table_2-Locus

Paper: PMC3633729
